Paper: PMC10679331
Source: Rummagene, which extracts columns of genes from supplementary tables. Genes are given as human symbols even where the study used another organism, and not in the table's order.

Column: fphar-14-1269935.nxml--Unnamed_0
Caption: method and adapted to the multivariate model, with each mediator forced into this model (**Table 3**)  Cox multivariate analysis of PFS and multivariate logistic regression analysis of progressive diseaseVariableIL-2IL-12 (p40)IL-29IL-32IL-35IFNα2IFNγCCL8CCL15CCL23CXCL5CXCL11CXCL16sCD30LIGHTTSLPMMP-2
Genes (15): CCL1 CCL20 CCL21 CCL22 CCL3 CCL7 CXCL1 CXCL13 CXCL16 CXCL6 IFNL2 IL22 IL27 IL6 TNFSF14

Column: fphar-14-1269935.nxml--Baseline_analysis_in_PFS
Genes (11): CCL15 CCL23 CCL8 CXCL11 CXCL16 CXCL5 IFNL1 IL2 MMP2 TNFSF14 TSLP
